Source: Rummagene, which extracts columns of genes from supplementary tables. Genes are given as human symbols even where the study used another organism, and not in the table's order.

Genes (7): ALDOB ENO2 GLUL GPT2 MAT1A PHGDH PYCR1
Column: 12864_2025_11918_MOESM1_ESM.xlsx-Table_S1-Table_S1_RT-qPCR_primers_used_in_this_study

Genes (76): ACOD1 AK2 AKR1E2 ALDH1A3 ALDOB ALOX5 ANPEP APRT ASS1 ATP6V0A4 B3GNT5 CHAC1 CHKA CNDP1 CSGALNACT1 CYP1A1 CYP3A5 DEGS2 DHCR24 DHCR7 ENO2 FADS1 FADS2 FDFT1 FUT7 GALNT10 GCK GLUL GPT2 GUCY2C HACD4 HAL HAO1 HMGCR HPGDS HPSE HSD17B3 INPP5D INPPL1 IVD LIPG MAN1C1 MAT1A MCCC2 MGAT4D MGAT5 MGLL MOGS MSMO1 MTHFS NOS2 NSDHL PAPSS2 PDE1B PDE4B PDE9A PDXP PEMT PFKFB2 PFKFB3 PHGDH PHOSPHO1 PI4K2A PLA2G4F PLA2G6 PLB1 POMT1 PTGES2 PTGS2 PYCR1 SGPL1 SHMT1 ST3GAL1 ST8SIA5 UCK2 UGP2
Column: 12864_2025_11918_MOESM1_ESM.xlsx-Table_S4-Unnamed_1

Genes (37): ACOD1 ALDH1A3 ALDOB ANPEP APRT ARG2 ATP6V0D2 CHAC1 CNDP1 CSGALNACT1 CYP3A5 ENO2 FUT7 GLUL GPT2 HPGDS HPSE MAN1C1 MAT1A MCCC2 MGAT5 MGLL MOCS1 MOGS NOS2 PAPSS2 PDE4B PHGDH PHOSPHO1 PTGS2 PYCR1 SGPL1 SMOX ST3GAL1 ST6GALNAC1 UCK2 UGP2
Column: 12864_2025_11918_MOESM1_ESM.xlsx-Table_S7-Unnamed_1

Genes (428): ABCA1 ABCA9 ACKR2 ACOD1 ACTA2 ADAM33 ADAMTS2 ADAP1 ADGRG4 ADGRG6 ADORA2B AFAP1 AIFM3 ALB ALDH1A3 ALDOB ANKDD1A ANKRD13B ANKRD22 ANKRD29 ANKRD31 ANPEP APRT ARHGEF17 ARHGEF28 ARHGEF33 ARRDC3 ASB1 ASB2 ATF3 ATOSA BACH1 BATF BAZ1A BAZ2A BDKRB2 BHLHE23 BIRC3 BORCS6 BRDT BRIP1 BTBD6 C1QA C1QB C1QC C1orf116 C2orf78 CAPN15 CARS1 CAV2 CCDC146 CCL4 CCPG1 CCR5 CD83 CD86 CDH13 CDK15 CDK3 CDKN1A CFAP251 CHAC1 CHRNB4 CLIC5 CNDP1 CNGB1 CNOT12 COL27A1 COQ10B CPA6 CREB5 CSGALNACT1 CTTN CTTNBP2 CX3CR1 CXCL12 CYP3A5 CYTH4 CYTIP DDHD1 DHRS7 DLGAP1 DMBT1 DMP1 DNAAF9 DNAH5 DNTT DOCK8 DOK2 DPEP2 DTL DUOX2 DUSP5 DUSP8 DYNLL2 E2F7 E2F8 EAF2 EDA2R EDNRA EGR1 EGR2 EIF2AK3 ENO2 ENPP2 EPB41 EPHX4 EPX EVI2B F5 FAM20C FBXO25 FER1L6 FHIP1A FKBP5 FMNL1 FN1 FNIP2 FOXN1 FOXO3 FRMD1 FRMD4B FRMPD4 FUT7 FYB1 GAB2 GCNT7 GDF15 GDPD5 GFOD1 GINS1 GINS2 GJA3 GJC3 GLUL GMIP GPER1 GPM6B GPR137C GPR176 GPR183 GPR34 GPRIN3 GPT2 GRAP2 GRIK1 GRIP2 GSDMA HARBI1 HELZ2 HEPACAM HMX3 HPGDS HPSE HRH3 HSF5 HSPA8 HTR4 HYDIN ID2 ID3 IGSF11 IKBIP IKBKE IKZF1 IL13RA1 IL18 IL21R INHBA IPO9 IRF1 IRF9 ITGB3 JUN JUND KCNB2 KCNF1 KCNJ2 KCNK5 KCTD15 KCTD8 KIF16B KIF21A KIF25 KIFC3 KLF6 KLHDC1 KLHL3 KLHL42 L3MBTL3 LAMA3 LAMP3 LEFTY1 LIMK1 LMTK1 LONRF1 LPAR2 LRRC39 LTB4R MAFF MAN1C1 MAP3K20 MAP3K3 MAP3K6 MAPK14 MAT1A MB21D2 MCCC2 MCM3 MCOLN2 MCTP2 MDFIC MERTK MESP1 MGAT5 MGLL MID1IP1 MITF MKNK2 MKRN2 MLKL MNAT1 MOB1B MOB3C MOGS MRC1 MSX2 MTFR1L MTUS1 MXRA8 MYLIP MYLK MYO1B NAV2 NBEAL2 NCF4 NCS1 NFKBIZ NHSL2 NLRC5 NOS2 NOTUM NR1H4 NR4A3 NRCAM NRK NRN1 NT5DC2 NTNG1 ODF1 OLFM2 OMG OSBPL5 P2RY10 P2RY13 P2RY6 PAPLN PAPPA PAPSS2 PARD6A PCDH19 PCMTD1 PCSK6 PDE4B PDGFB PDZD2 PELI2 PELI3 PER2 PGAP6 PHGDH PHLDA2 PHLDB2 PHOSPHO1 PIEZO2 PIF1 PIGR PIM3 PJVK PLBD1 PLEKHG1 PLEKHM3 PLIN3 PLXNA2 PMAIP1 PMEL PNRC1 PODXL2 PPARG PPP1R15B PRAG1 PRIMPOL PRR7 PRRG4 PSAP PSD PTGER2 PTGFRN PTGS2 PTPRM PTPRO PYCR1 RAB19 RABIF RANBP9 RAP2B RAPGEF4 RASD1 RASGEF1A RASGEF1B RASSF5 RETREG1 RGS13 RGS18 RGS9 RHOB RHOU RIF1 RIPOR2 RNASE6 RNF103 RNF208 ROPN1L RUNDC3B RUNX3 SECISBP2L SEPTIN12 SERPINB11 SESN2 SGPL1 SHISA6 SHTN1 SIRPA SLC15A5 SLC16A7 SLC1A6 SLC22A23 SLC24A2 SLC25A29 SLC26A11 SLC2A1 SLC35B2 SLC4A10 SLC4A11 SLC5A7 SLC6A17 SMARCD3 SNAP91 SNRK SNX30 SPNS3 SPON2 SPTBN5 SPTY2D1 SQSTM1 SS18L1 SSPN SSU72 SSX2IP ST3GAL1 ST6GALNAC2 STC2 STK32C SUSD1 SUSD3 SYDE2 SYNPO2L TAL1 TASL TCEA3 TENT5A TEX14 TGFBI TGIF1 TGM4 THEMIS2 THSD1 THUMPD2 TIAM2 TIMP4 TINAGL1 TLR5 TM4SF19 TMC3 TMED8 TMEM119 TMEM132B TMEM132E TMEM200C TMEM51 TMT1A TNC TNFRSF10B TNFRSF8 TNFSF11 TNFSF15 TNFSF8 TNIP3 TP53INP2 TRIB2 TRPM5 TRPS1 TSHZ2 TSPAN32 TSPOAP1 TUBA3E TUBB1 TXNRD1 UBE2H UCK2 UGP2 UNG USP35 USP40 UVRAG VASH2 VSIR VWDE WDR6 WFDC1 WIPI1 YPEL5 ZBTB20 ZBTB21 ZBTB7C ZNF366 ZNF804A ZNFX1
Column: 12864_2025_11918_MOESM1_ESM.xlsx-Table_S8-Unnamed_1

Paper: PMC12357383
